Source: Rummagene, which extracts columns of genes from supplementary tables. Genes are given as human symbols even where the study used another organism, and not in the table's order.

Genes (5): FABP4, ACE, PRF1, ACVRL1, AHCY
Column: 40643_2025_Article_993.nxml-Table_2-Gene_name

Genes (20): KDR, MMP1, GZMB, BCHE, ADRB2, FYN, TEK, ABCB1, SELP, ACE, MME, F3, MMP9, PPARG, DPP4, FABP4, KIT, HDAC1, PRF1, EDNRB
Column: 40643_2025_993_MOESM1_ESM.docx-1-Gene

Paper: PMC12831725
